Paper: PMC12647384
Source: Rummagene, which extracts columns of genes from supplementary tables. Genes are given as human symbols even where the study used another organism, and not in the table's order.

Column: sj-docx-1-alz-10.1177_13872877251387167.docx-0-Unnamed_0
Genes (7): APP, BACE1, BDNF, MAPT, PSEN1, PSEN2, SNCA
